Paper: PMC4225070
Gene lists read by software from the paper's tables and supplementary files (Rummagene). Names were converted to human gene symbols, whatever the organism studied; row order is not kept.

Column: v1.xml-Table_1-GENE_NAME
Genes (17): ATF4 CCNB2 CD14 COL10A1 COL1A1 COL2A1 GAPDH H4C14 KLF3 KLF4 NANOG POU5F1 PPARG RUNX2 SOX5 SOX9 SP7
